Paper: PMC2829051
Gene lists read by software from the paper's tables and supplementary files (Rummagene). Names were converted to human gene symbols, whatever the organism studied; row order is not kept.

Column: ppat.1000781.s012.xls-Table_S7-Unnamed_2
Caption: Supplementary **Table S10**  Study-wide significant SNP-probe associations.(0.32 MB XLS)  Click here for additional data file
Genes (189): ABHD10, ABHD12, ACCS, ACOT4, ACP5, ACTA2, ADHFE1, AFG2B, AKR1C2, ALDH3A2, AMDHD1, AMFR, ANKRD35, ANKRD36B, ARL16, ATP13A1, ATP23, ATP5IF1, ATP5MK, AZIN1, BCR, BEX3, BRWD1, CA6, CAPN11, CBLN3, CD151, CDC16, CDC7, CENPK, CERS5, CFAP95, CHCHD2, CHURC1, CLEC12B, CLEC2B, CLEC4F, CPA5, CRYZ, CTSG, DDX11, DNAAF11, DNAJC15, DNLZ, DSTYK, EEF1AKMT3, EEF1G, ERAP2, ERCC8, EVI2A, EXOSC6, FAN1, FCER2, FCGBP, FDFT1, FOLR3, FXYD5, GLMP, GOLGB1, GPATCH4, GPR19, GRHPR, GSDME, GSTM3, GSTM4, H1-0, HAUS4, HLA-B, HLA-DRB1, HLA-DRB5, HLA-E, HMBOX1, HOXB2, HSD17B12, ICAM4, IGFLR1, INPP5E, IPO8, IRF5, JUP, KCNK17, KCTD10, KCTD12, KDELR2, KRT72, KTN1, L3MBTL3, LCLAT1, LDHC, LEMD3, LGALS2, LIAT1, LPCAT2, LTN1, MED4, MFF, MIX23, MPPE1, MRE11, MTRR, MYOM2, N4BP2, N4BP2L2, NAAA, NAE1, NEU4, NQO2, NSA2, NTPCR, NUDT2, OAS1, ODF2L, ORMDL1, PEX6, PGAP6, PHACTR4, PIGP, PILRB, POMZP3, PPA1, PPIL3, PRKAR1A, PRUNE2, PTER, PYROXD1, RAD51C, RGMB, RPL14, RPL22L1, RPS12, RPS23, RPS6KA2, RUNX2, SCAPER, SCD5, SCGB3A1, SEMA4G, SERPINE2, SETD9, SFXN4, SGTB, SIRAL2, SLC39A8, SLF1, SMC6, SMG7, SNRNP48, SNX25, SNX29, SP140L, SPATA20, SPDL1, SRI, SRSF6, ST7L, STOX1, STX2, TACSTD2, TFG, THNSL2, TIMM10, TIPRL, TMEM107, TMEM176A, TMEM176B, TMEM25, TOMM5, TPGS2, TRIM4, TRPC4AP, TSPAN33, TTC39B, TYW2, UBR7, USP53, UTP14C, VAV3, VSTM1, WAC, WARS2, WDR11, XRN2, XYLT1, YBEY, ZNF160, ZNF266, ZNF75D, ZP3, ZSCAN29

Column: ppat.1000781.s003.xls-Table_S1A-Unnamed_1
Caption: Supplementary **Table S1**  Genes differentially expressed (at adjusted p≤0.01) according to the empirical Bayes approach. (A) 209 genes that are upregulated at high viral load. (B) 51 genes that are downregulated at high viral load.(0.06 MB XLS)  Click here for additional data file
Genes (180): ADA2, AK2, ALG1, ALG8, APOBEC3G, ASF1B, ASPM, AURKA, AURKB, BIRC5, BUB1, C1GALT1C1, C1QB, CCNA2, CCNB1, CCNB2, CCNF, CD2BP2, CD38, CDC20, CDC25A, CDC45, CDCA2, CDCA5, CDCA7, CDCA8, CDKN3, CDT1, CEP15, CEP55, CFB, CHI3L2, CIAO2A, CKAP2L, CKS1B, CMKLR1, CMPK2, CMTM7, DCTPP1, DDX60, DHX58, DLGAP5, DPH2, DPP3, DTYMK, DYNC2I2, E2F2, EPSTI1, ETFA, ETFB, ETV7, EZH2, FABP5, FANCI, FAR2, FBXO5, FBXO6, FEN1, FGL2, GALK2, GART, GATD3, GBA1, GBP2, GBP4, GBP5, GGH, GINS2, GLRX3, GSTK1, GTF3C6, HELZ2, HERC5, HERC6, HESX1, HJURP, HMMR, HPRT1, ICA1, IFI27, IFI35, IFI44, IFI44L, IFIT1, IFITM1, IFITM2, IFITM3, IRF7, ISG15, KIF23, KIFC1, LAG3, LAMP3, LAP3, LGALS3BP, LMNB1, LY6E, MCM2, MCM7, MCRS1, MDH1, MT1A, MT1E, MT2A, MTHFD1, MX1, MX2, NCAPG, NDUFA9, NEK2, NEXN, NME1, NUCB1, NUSAP1, OAS3, OASL, OIP5, PARP12, PARP14, PBK, PCK2, PCLAF, PCNA, PFN1, PKMYT1, PLK4, PLS3, POC1A, POLQ, PPP1CA, PRDX1, PRELID1, PSMA4, PSMA5, PSMB2, PSMB8, PSME1, PSME2, PTGES2, PTTG1, RAB37, RAB8A, RAD51AP1, RANBP1, RFC4, RMI2, RNF8, RPL39L, SAMD9L, SELL, SERPING1, SGO1, SHISA5, SP110, SPC25, STAT2, STRADB, TADA3, TAP1, TFDP1, TIMELESS, TIPIN, TK1, TMEM237, TNFSF10, TNFSF13B, TOP2A, TOX2, TPX2, TRIM22, TROAP, TTK, TUBB, TYMP, TYMS, UBE2T, UCHL3, UHRF1, XAF1, ZMAT5

Column: ppat.1000781.s003.xls-Table_S1B-Unnamed_1
Genes (47): AACS, ALDH8A1, CCDC13, CCNB1IP1, CDAN1, CRIP2, DHRS3, DORIP1, EIF2AK4, FBXO40, GATA3, IL5RA, IP6K1, KIF5C, LARP1B, LUC7L2, MAGEL2, MID2, NCAM1, NCAN, NECTIN3, OVGP1, PDCD4, PDK1, PPIAL4A, PRDM2, PRRT2, RADX, RGR, RNASE10, SAMD11, SFMBT1, SGK3, SLC26A11, TBL1X, THOC1, TIGD6, TP53I13, TTC8, UBE2H, VGLL4, WNT7A, ZFYVE16, ZNF264, ZNF395, ZNF713, ZNF786

Column: ppat.1000781.s006.xls-Table_S4-Unnamed_1
Caption: Supplementary **Table S4**  Genes differentially expressed (at adjusted p≤0.01) according to the more conservative gene-by-gene modeling approach.(0.02 MB XLS)  Click here for additional data file
Genes (41): ACOT7, AURKB, CCNB2, CD38, CDC45, CDCA5, CDCA7, CEP15, CXCL10, E2F2, GINS2, ICA1, IFI27, IFI35, IFIT3, LAG3, LGALS3BP, LGALS9, LY6E, MCM2, MCM4, MELK, MX1, NUSAP1, OAS1, OAS2, PCLAF, PPP1CA, PSMB8, PTTG1, STAT1, TCIRG1, TK1, TOP2A, TPM2, TYMP, TYMS, UBE2C, UHRF1, WDR1, ZWINT

Column: ppat.1000781.s013.xls-Table_S8-Unnamed_1
Caption: Supplementary **Table S11**  Genes showing cis-regulation (eQTLs) in CD4 T cells among 260 genes with expression associated with viral set point.(0.03 MB XLS)  Click here for additional data file
Genes (20): CCNB1IP1, CMTM7, CTSC, DHRS3, ETFA, ETV7, FAR2, ICA1, MDH1, OAS1, PDCD4, PLAC8, RAD51AP1, RANBP1, RGR, RNF8, SP110, TIMELESS, TK1, XAF1

Column: ppat.1000781.s009.xls-Table_S6-Unnamed_1
Caption: Supplementary **Table S7**  Analysis of expression profile of genes associated with HIV life cycle and pathogenesis.(0.04 MB XLS)  Click here for additional data file
Genes (133): ABCE1, ABI2, ADAM10, AGFG1, AKT1, APOBEC3F, APOBEC3G, APOBEC3H, ARHGAP32, ATM, ATR, BST2, BTRC, CCL11, CCL18, CCL2, CCL4, CCL5, CCL7, CCNT1, CCR2, CCR5, CD209, CD28, CD4, CDC25C, CDK9, COPB2, CRAT, CTDP1, CTLA4, CUL5, CX3CR1, CXCL12, CXCR4, CXCR6, DCAF1, DDX3X, DDX53, DEFB1, DHX9, DMXL1, DNM2, DYSF, ELOA, ELOC, ETF1, FLNB, FOS, GML, GOLPH3, HGS, HTATSF1, IDH1, IFNAR1, IFNG, IFNGR1, IL10, IL10RA, IL12B, IL18, IL1A, IL1B, IL1RN, IL2RA, IL4, IL4R, INPP5J, IRF1, IRF7, JAK1, KHDRBS1, KLHDC2, KMT5B, KPNB1, LCK, LCP2, LIG4, LPL, LTA, LYPD4, MAP3K5, MAP4, MBL2, MED28, MED4, MED7, MID1IP1, NCOR2, NEDD4L, NMT1, NUP153, NUP85, PAK2, PDCD6IP, PDIA6, PIAS4, PLIN3, PML, POLR1H, PPIA, PRF1, PTPRC, RANBP1, RANBP2, RELA, RGP1, SLC2A1, SMARCB1, SPTAN1, STAU1, STAU2, THOC2, TLR7, TLR8, TLR9, TNFRSF1A, TNPO3, TOMM70, TRAPPC1, TRIM22, TRIM32, TRIM5, TRIM55, TSG101, UBE2I, UNG, VDR, VPS4A, XPO1, XRCC5, ZNF436, ZNF536

Column: ppat.1000781.s008.xls-Table_S5-Unnamed_1
Caption: Supplementary **Table S6**  List of interferon regulated genes.(0.03 MB XLS)  Click here for additional data file
Genes (39): ADAR, APOBEC3F, APOBEC3G, APOBEC3H, BST2, EIF2AK2, IFI35, IFI6, IFIH1, IFIT1, IFIT3, IFITM1, IFNAR1, IFNAR2, IFNG, IFNGR1, IFNGR2, IRF1, IRF9, ISG15, JAK1, JAK2, MX1, OAS1, OAS2, OAS3, OASL, PIAS1, PSMB8, RIGI, RNASEL, SOCS1, STAT1, STAT2, TAP1, TRIM22, TRIM5, TYK2, ZBP1
